Gene lists read by software from the paper's tables and supplementary files (Rummagene). Names were converted to human gene symbols, whatever the organism studied; row order is not kept.

Genes (997): ABAT, ABCA4, ABCA5, ABCG4, ACKR1, ACP1, ACP3, ACSL4, ACSS3, ACTB, ACTG1, ACVR2B, ACY1, ADAM15, ADAM9, ADCY3, ADGRG2, ADGRL4, ALCAM, ALDH1A1, ALDH1L1, ALDH3A1, ALDH5A1, ALOX12, ALPK3, AMOTL2, AMPD3, ANTXR2, ANXA2, ANXA5, ANXA6, APBB2, APH1B, APLP2, APOE, AQP9, AR, ARAP2, ARF4, ARGLU1, ARHGAP15, ARHGAP29, ARHGAP30, ARHGAP5, ARHGAP6, ARHGAP9, ARHGEF12, ARHGEF26, ARHGEF28, ARID3B, ARID5B, ARL6, ARL6IP4, ARMC2, ARMCX4, ARPIN, ARRB2, ART4, ASB4, ASF1B, ASH1L, ASPA, ASPH, ASPN, ATP13A2, ATP1A3, ATP6V1A, ATP8B4, ATP9A, AVPI1, B3GALT1, B3GNT8, B4GALNT4, B9D1, B9D2, BANK1, BBOF1, BCL6, BHLHE40, BIVM, BLM, BLTP3B, BMP4, BMPR1A, BORCS7, BPTF, BRPF1, BTG2, BTNL9, C1QA, C1QB, C1QC, C4A, C4B, CACNA1B, CALML4, CAMK1D, CAMK2D, CAMK2N1, CAMKK1, CAMSAP2, CARD10, CASP12, CASP4, CAVIN2, CCBE1, CCDC62, CCDC92, CCN3, CCND1, CCND2, CCNG1, CCNJ, CCR2, CD24, CD276, CD300LG, CD302, CD34, CD37, CD38, CD4, CD47, CD48, CD52, CD53, CD55, CD63, CD69, CD74, CD86, CD9, CDC42, CDC6, CDCA3, CDCA5, CDCP1, CDK5RAP1, CDKL2, CELF1, CENPA, CEP350, CFAP251, CFP, CFTR, CHAC2, CHD7, CHERP, CHRNA7, CHST2, CIPC, CIT, CITED2, CITED4, CKS2, CLCA1, CLCN3, CLDN12, CLDN5, CLDND1, CLEC11A, CLEC14A, CLEC1A, CLEC1B, CLEC7A, CLEC9A, CLNK, CLU, CMAS, CMPK1, CMTM7, CNKSR1, CNTN1, COL16A1, COL18A1, COL4A1, COL4A2, COLGALT1, COQ8A, CORO1A, CORO2A, CORO2B, CPEB2, CPNE8, CPT1C, CREBL2, CREG1, CROT, CRTAP, CSF2RB, CSGALNACT2, CTLA4, CTR9, CTSC, CTSE, CTSO, CTSS, CTSW, CXCL12, CXCL16, CXCL5, CXCR1, CXXC4, CYB561, CYBB, CYP26B1, CYP27A1, CYSLTR2, CYTIP, CYYR1, DCAF12L1, DCLK2, DCUN1D1, DDIT3, DDR1, DDX39A, DDX3X, DDX3Y, DEGS1, DENND5B, DHRS3, DHRS7, DHX40, DLK1, DNA2, DNAJB4, DNAJB6, DNAJB9, DNAJC2, DNM3, DNMT1, DNMT3A, DNMT3B, DOCK10, DOCK9, DOK1, DPEP1, DPY19L2, DR1, DSC2, DSCC1, DSG2, DSTN, DTL, DTYMK, DUSP4, DYNLL1, EBI3, ECE1, ECSCR, ECT2, EDAR, EFEMP1, EFHD1, EFHD2, EFNA1, EGR1, EHD3, EID1, EIF5B, ELANE, ELAVL2, ELMO3, ELOVL5, EMP2, ENKUR, ENPP1, ENPP4, ENPP5, ENTPD2, ENTPD5, EPAS1, EPB41L3, EPB41L4B, EPB41L5, EPB42, EPCAM, EPDR1, EPHA2, EPHB4, EPS8, ERCC6L, ERLEC1, ERLN, ERP27, ESM1, ETS1, EVC, EVC2, EXO1, EXOC3L2, EXOC3L4, EXOC6B, EXOC8, EYA4, EZH1, EZH2, F11R, F2RL3, FAAH, FABP4, FADS2, FADS3, FAM110C, FAM117B, FAM169A, FAP, FAR2, FARP1, FBXO2, FBXO22, FCER1A, FCHO1, FEN1, FFAR2, FGF11, FHDC1, FHL1, FHOD1, FLT3, FN1, FOS, FOSL2, FOXO1, FOXP1, FRAT2, FSCN1, FUT1, FYB1, FZD4, GABARAPL1, GABRA4, GADD45G, GALNT6, GATA1, GATA3, GCA, GCH1, GCHFR, GDA, GDI2, GDPD1, GEM, GGT1, GHR, GIMAP4, GIMAP7, GINS2, GIPC2, GJA1, GLIPR1L1, GMNN, GNA13, GNA15, GNAI3, GNB4, GNG11, GNG2, GNPDA2, GNS, GPC3, GPCPD1, GPLD1, GPR146, GPR183, GPR4, GPRC5C, GPX3, GPX8, GRB2, GRB7, GREB1, GRIA3, GSTM1, GSTM2, GSTT1, GULP1, GYG1, H1-5, HACD4, HES1, HEYL, HK2, HMGA2, HMGN3, HMMR, HMOX1, HNF4A, HNMT, HNRNPAB, HNRNPL, HNRNPU, HOMER1, HOMER2, HOXB5, HOXB6, HOXB7, HOXB9, HPGD, HPGDS, HRH2, HSD11B1, HSD17B10, HSDL2, HSP90AA1, HSP90B1, ID2, IER2, IFRD1, IFT56, IGF1, IGF1R, IGF2BP2, IGSF10, IKZF2, IL12RB2, IL15, IL17RC, IL17RE, IL18BP, IL1R1, IL1RAPL2, IL6, IL6ST, INSL6, INTS12, INTS6, IPCEF1, IRAK1, IRAK3, IRF2BP2, IRF6, ISL1, ISLR, ITGA3, ITGA4, ITGA6, ITGA9, ITGB2, ITGB3, ITGB5, JAG1, JAKMIP1, JAM2, JUN, KCNA3, KCNB2, KCNIP3, KCNK6, KCTD14, KDF1, KDM7A, KDR, KIAA1217, KIF22, KIF23, KIF2C, KIF4A, KIF5A, KISS1R, KLF10, KLF2, KLF6, KLHDC8A, KLHL4, KMO, KMT2C, KMT5A, KYNU, LAG3, LAMA4, LAMA5, LAMP2, LANCL3, LAPTM4A, LAPTM5, LARGE2, LBHD2, LBP, LDHD, LEPR, LGALS1, LGALS3BP, LGALSL, LGR5, LHCGR, LHFPL6, LIG1, LMNB1, LOXL3, LPAR6, LPIN3, LPL, LRRN1, LRWD1, LSP1, LSR, LST1, LTB, LUZP1, LY6D, LY6E, LY6S, LYSMD2, MAB21L2, MAD1L1, MAF, MAMDC2, MAP10, MAP2K7, MARCKSL1, MARVELD2, MARVELD3, MAT2A, MATN4, MCM2, MCM5, MCM7, MCTP1, MECR, MEF2C, MEIS2, MFAP3L, MFSD1, MFSD2B, MGST1, MID2, MINDY1, MLEC, MLLT3, MMP14, MMP2, MMRN1, MOB1B, MPO, MPZL1, MRPS15, MS4A1, MS4A3, MSH6, MSMO1, MSR1, MT3, MTHFD2, MTMR1, MTSS2, MUC1, MUC13, MYCT1, MYH10, MYH14, MYL10, MYLK, MYO1D, MYO1E, MYO5B, MYO6, MYOF, MYOM1, NAB1, NABP1, NAP1L2, NAT1, NAV1, NCAM1, NCF1, NCF4, NCKAP1, NDN, NDP, NDRG1, NEK5, NEO1, NEU3, NMRAL1, NNT, NPDC1, NR3C2, NR4A1, NR4A2, NRG4, NRGN, NRK, NSF, NT5C3A, NTF3, NTN4, NUCB2, NUDT10, NUDT11, NUP133, NUP35, NUP62, NUPR1, NUSAP1, NXPE2, OAS2, OCLN, OGA, OLFM1, OLFML2B, ORC1, OSMR, OVOL2, OXR1, P2RY14, PAK6, PARD6B, PARVG, PASK, PAWR, PAXIP1, PBX1, PBX3, PCDHA8, PCDHB12, PCDHB16, PCDHB4, PCDHGA5, PCDHGC3, PCLO, PCMTD1, PCP4L1, PDCD1, PDE4D, PDE6H, PDE9A, PDGFB, PDGFC, PDGFD, PDIA2, PDP1, PDZK1IP1, PELI2, PERP, PEX11A, PEX6, PFKFB3, PFN2, PGR, PGRMC1, PHACTR1, PHGDH, PHKA1, PHLDA2, PIGN, PIM2, PIP5K1B, PITPNC1, PKLR, PKM, PKN1, PKP2, PLA2G4A, PLAC8, PLCL1, PLEK, PLK2, PLOD2, PLPP2, PLS3, PLSCR1, PLSCR2, PLSCR4, PLXDC2, PLXNA2, PLXND1, PNN, POLA2, POLD1, POLE, POMGNT1, POU2AF3, PPAN, PPIA, PPM1E, PPP1CB, PPP1CC, PPP1R15A, PPP1R16B, PPP3R1, PPP6C, PPT1, PRCP, PRIM1, PRKCA, PRKCI, PRKCZ, PRNP, PROCR, PROM2, PROS1, PRTN3, PRUNE2, PTGDR2, PTGER3, PTGER4, PTGES, PTGFRN, PTGS2, PTPMT1, PTPN7, PTPRE, PTPRK, PTPRU, PTPRZ1, RAB11A, RAB27B, RAB2A, RAB34, RAB40B, RAB6A, RAC1, RAD51, RAD52, RAD54L, RAMP2, RAP1B, RARB, RARRES1, RASAL3, RASGEF1B, RASGRF2, RASL11A, RASL11B, RASSF10, RASSF4, RBBP9, RBL2, RBM11, RBM5, RBPJL, RBPMS2, RCBTB2, RCVRN, RDH10, REEP2, RELB, RELT, RFC2, RGL1, RGN, RGS18, RGS7BP, RHBDF1, RHBDL2, RHOBTB3, RHOJ, RIN3, RIPK4, RIPOR3, RMI2, RNASE6, RNF11, RNF126, RNF141, RNF145, RNF150, RNF157, RNF25, ROR2, RORA, RORB, RORC, RPA2, RPL5, RPL7, RPRM, RPS6KA3, RRAGD, RRAS, RRAS2, RRM2, RSAD2, RTP4, RUNX1T1, S100A1, S100A6, S1PR1, SACK1G, SAFB2, SAT1, SATB1, SBF2, SBSPON, SCAMP1, SCARB1, SCD, SCGB3A1, SDC4, SDCBP, SDHB, SEC14L1, SELENOM, SELL, SELP, SEMA3E, SEMA6D, SEMA7A, SERINC1, SERINC3, SERPINB8, SERPING1, SERTAD2, SFRP1, SGK1, SGMS1, SGPP1, SH2B2, SH2D5, SH3BGRL2, SH3KBP1, SHISA7, SIAE, SIRPA, SIRT7, SKAP1, SLA, SLAMF1, SLAMF9, SLC12A4, SLC14A1, SLC16A12, SLC16A7, SLC22A3, SLC25A24, SLC27A6, SLC28A2, SLC29A1, SLC2A3, SLC30A4, SLC35D3, SLC35F2, SLC40A1, SLC43A3, SLC44A1, SLC4A8, SLC6A15, SLC6A3, SLC7A7, SLCO2A1, SLCO4A1, SLPI, SMARCD2, SMTNL1, SNRPA1, SNRPN, SNX29, SOAT1, SOCS2, SOCS3, SORD, SORL1, SOX4, SPHK1, SPI1, SPIC, SPINT1, SPON1, SPP1, SPPL2B, SPRYD7, SRD5A1, SRM, SRSF10, SRSF2, SSPN, ST3GAL1, ST3GAL5, ST3GAL6, STAT3, STK40, STOM, STX7, STX8, STXBP4, SULT1A1, SUSD3, SYK, SYNCRIP, SYNM, SYNPO, TACC3, TACR1, TACSTD2, TAX1BP1, TBC1D17, TBC1D8, TBL1X, TBXA2R, TC2N, TCF19, TCF3, TCP11L2, TDRD9, TENT5C, TERB1, TET3, TEX14, TFF2, TGM2, TGM5, THBD, TIA1, TIMELESS, TIMP3, TLCD4, TLE2, TLR3, TM4SF1, TM6SF1, TM9SF2, TMEM176A, TMEM215, TMEM229B, TMEM47, TMOD3, TMTC2, TMX1, TNFAIP2, TNFRSF11B, TNFRSF8, TNFSF10, TNFSF4, TNIP1, TNIP3, TOX, TPD52, TRAM1, TRIB2, TRIM16, TRIM47, TRIM59, TRIQK, TRPC1, TRPC6, TRPM5, TSC22D1, TSPAN12, TSPAN17, TSPAN6, TSPAN8, TTC13, TTC23, TTC28, TUBA8, TXNRD1, TYROBP, UAP1, UBA7, UBE2G1, UBQLN2, UBTF, UCHL1, UHRF1, UMPS, UNG, USP1, UST, UXS1, VAMP2, VAV3, VIM, VLDLR, VMA21, VMP1, VOPP1, VWF, WDFY1, WDR5, WDR86, WEE1, WHR1, WLS, WSCD1, WWC2, WWP2, WWTR1, XDH, XK, XRCC5, YPEL2, YWHAZ, ZAN, ZBTB17, ZBTB20, ZBTB7A, ZCCHC14, ZCWPW1, ZFAND5, ZFP36, ZFYVE9, ZG16, ZKSCAN2, ZNF292, ZNF431, ZSWIM5
Column: 41467_2023_37783_MOESM15_ESM.xlsx-Preranked_Gene_List_Svendsen-HGNC_SYMBOL
Caption: within aged HSCs identified in the meta-analysis of published HSC aging transcriptomes (Supplementary Data **12**)  Supplemental Data 12

Genes (395): ACAN, ACAP3, ACKR2, ACP5, ACTA2, ACTN3, ADCYAP1R1, ADRA2A, AFAP1L1, ANGPTL1, ANGPTL2, ANGPTL7, ANKLE1, ANXA8, APOD, ARC, ARHGAP19, ARSI, ASPN, ATAD2, ATP7B, BACE2, BAHD1, BGLAP, BIN2, BPIFB1, C1QTNF3, C2, C3, C5AR2, CALHM6, CALML3, CAMP, CAPN6, CASS4, CAV1, CBLB, CCDC170, CCDC92, CCL11, CCL17, CCN3, CCN6, CCNB1, CD226, CD68, CD74, CD83, CDC25C, CDKN1A, CENPM, CFAP263, CFD, CHAD, CHADL, CHST1, CILP, CILP2, CISH, CKAP2L, CLDN10, CLEC1B, CLEC3A, CMTM5, CNMD, COL10A1, COL11A1, COL11A2, COL2A1, COL8A2, COL9A1, COL9A2, COL9A3, COLGALT2, COMP, COPS2, CPXM2, CPZ, CRISPLD1, CRISPLD2, CRY2, CRYGS, CRYM, CTF1, CTHRC1, CTPS1, CTSG, CTU1, CXCL13, CYP27A1, CYSLTR2, CYTL1, DAPP1, DDX3Y, DDX51, DEPDC1B, DGAT2, DHX34, DMKN, DMP1, DNTTIP2, DPT, DYRK3, E2F8, EGLN3, ELAC2, ELANE, EMILIN2, ENTPD3, EPB42, EPS8L2, EPYC, ESAM, ESPL1, EXOC8, EXTL1, F13A1, F2RL2, F3, FABP4, FABP5, FAM180A, FAM89A, FBLN2, FBXO5, FCER1A, FCHO1, FGF18, FMOD, FN1, FRZB, FXYD2, FXYD6, FYN, GALE, GALNT18, GALR2, GATM, GCHFR, GDF3, GDPD1, GGT7, GMPR, GNAZ, GP1BA, GP5, GP6, GPATCH3, GPC3, GPR27, GPR50, GPT, GUCY1A1, H1-5, H2AC4, H4C3, HAPLN1, HAS1, HBEGF, HMGCS2, HPSE, HS3ST3B1, HSPA1A, HSPA1B, HSPB8, HTRA4, HUNK, IBSP, ICMT, IGFBP6, IHH, IL17B, IL18, IL1B, IP6K3, IQCN, ISG15, ITGA2B, ITGB3, JAK2, JCHAIN, JUP, KCNA3, KCNA6, KCNK5, KCTD19, KERA, KIF18B, KLF5, KLHL27, KLHL6, LAT, LCN2, LGALS3, LRP12, LRRC24, LRRC32, LRRN1, LRRN3, LSP1, LTF, LY6G6F, LY6S, LYSMD3, MAP3K11, MATN1, MATN3, MAVS, MBTPS1, MCOLN2, MED18, MELTF, MEOX2, MFAP4, MFAP5, MIA, MIEF2, MKX, MMP13, MMP3, MMP9, MOXD1, MPHOSPH10, MPIG6B, MPL, MPO, MS4A3, MTFP1, MTHFD1, MUC1, MVD, MYCT1, MYOC, NCMAP, NFE2, NGEF, NINJ2, NKG7, NKX3-2, NOL6, NOTUM, NPY, NRTN, NT5DC1, NTF3, NUP210, NUSAP1, OASL, OIP5, ORC1, OSR2, OTOR, P2RY12, PANX3, PAPSS2, PAQR4, PARVG, PBK, PCOLCE2, PCP4, PCP4L1, PDGFRL, PENK, PF4, PI16, PLA2G5, PLEK, PMAIP1, POLL, PPA1, PPBP, PPP1R1B, PRG2, PRG4, PRKG2, PROKR1, PRPS2, PRSS50, PSMA8, PSRC1, PTGIR, PTHLH, PTN, R3HDML, RAB4A, RAD51D, RASD1, RASSF4, REPIN1, RFLNA, RGS18, RGS7BP, RHBDF2, RHBDL2, RPS6KA1, RRP8, RSPO4, RTL3, RWDD2B, S100A4, S100A8, S100A9, SAP30, SCARA5, SCGB3A1, SCIN, SCRG1, SCX, SDC3, SDR42E1, SEC14L5, SERTAD4, SFRP2, SHISA2, SHISA3, SHPK, SKA3, SLA, SLAMF1, SLC10A6, SLC14A1, SLC25A30, SLC26A7, SLC2A5, SLC30A4, SLC35D3, SLC35E3, SLC38A3, SLC39A11, SLC39A9, SLC67A1, SLC6A12, SLC6A4, SLC7A5, SLCO2B1, SLPI, SLURP1, SMG9, SMIM31, SMPD3, SNORC, SOX8, SOX9, SPACA1, SPAG5, SPTB, SSC5D, STC2, STRA6, SUCNR1, SULF2, SUSD5, SYT8, TACO1, TAMALIN, TDRD7, TEC, TENT4B, TFCP2, THBS4, TIGD3, TMEM121, TMEM184C, TMEM40, TMEM94, TMPPE, TNFRSF11B, TNMD, TNNI2, TPD52L1, TPPP3, TPX2, TREML1, TRIM13, TRIM58, TRIM59, TRMT5, TRNP1, TRPV4, TSPAN13, TUBA8, TUBB1, TYROBP, UBE2C, UCMA, URI1, UTS2R, UTY, VNN1, WDR24, WEE1, WNT6, ZBTB48, ZKSCAN5, ZWILCH
Column: 41467_2023_37783_MOESM18_ESM.xlsx-Figure_4-Unnamed_1

Genes (401): ABCB10, ABCB4, ABCG4, ACAN, ACHE, ACKR1, ACP5, ACSS1, ACTA2, ADAMDEC1, ADAMTS14, ADD2, ADGRG1, ADRA2A, AFAP1L1, ALAD, ALOX12, ALOX5AP, ALPL, ANGPTL1, ANGPTL7, ANKLE1, ANXA8, AQP1, AQP9, ARHGAP19, ARHGAP45, ASF1B, ASNS, ASPN, ATAD3A, ATOH8, ATP1B1, ATP1B2, ATP2A3, ATP7B, AURKA, AURKB, BAG2, BCAR3, BCL6, BEX4, BGLAP, BIN2, BIRC5, BLVRB, BMP8A, BTK, BUB1B, C1QTNF12, C2, CALML3, CAV1, CCDC88A, CCDC92, CCL11, CCL17, CCN3, CCNA2, CCNB1, CCNB2, CCNE1, CCNF, CD226, CD24, CD83, CD84, CDC20, CDC45, CDC6, CDCA3, CDCA5, CDCA7L, CDCA8, CDH15, CDK1, CDKN3, CDO1, CDT1, CELA1, CENPA, CENPH, CENPM, CENPN, CENPS, CGREF1, CHAD, CHAF1A, CHAF1B, CHCHD10, CILP, CILP2, CISH, CITED4, CKAP2, CKAP2L, CKS2, CLDN10, CLEC1B, CLEC3A, CLUH, CNMD, CNR2, COL11A2, COL13A1, COL1A1, COL2A1, COL8A2, COL9A2, COL9A3, COLEC11, COMP, CPA3, CPE, CPOX, CPZ, CRABP1, CST7, CTHRC1, CTSE, CTSG, CXCL13, CXCL5, CYFIP2, CYTL1, DAPP1, DBP, DDX3Y, DEF6, DEPP1, DKKL1, DLX3, DMP1, DNPH1, DUSP14, DYRK3, E2F1, EGLN3, ELANE, ENTPD3, EPB42, EPX, ERMAP, ESAM, EXOC6, EZR, F11R, F2R, F2RL2, FBXO5, FCHO1, FERMT3, FMOD, FN1, FNDC1, FRAT2, FRZB, FYN, FZD9, GATA1, GATA2, GATM, GFI1B, GMNN, GNA15, GNAZ, GP1BA, GP1BB, GP5, GP6, GP9, GPER1, GTSE1, GYPA, H1-5, H2AC8, H2BC11, H4C9, HEMGN, HMBS, HMGB2, HMGB3, HMGCS2, HPN, HSDL1, HSPA1A, HSPA1B, HTRA4, IFITM5, IFRD2, IGFBP3, IKZF1, IL1RN, IL6, INCENP, INKA1, INMT, INPP5D, ITGA2B, ITGA6, ITGB3, ITIH5, KCNK1, KCNN4, KEL, KIF20A, KIF22, KIF2C, KLF1, KLHL6, KPNA2, LAPTM5, LIG1, LIPC, LMO2, LRRN1, LY6G6F, MBP, MC2R, MCM2, MCM3, MCM5, MCM7, MELK, MELTF, MEPE, MEST, MFAP4, MFSD2B, MGP, MMP3, MMP8, MMP9, MPIG6B, MPL, MPO, MPZ, MS4A3, MTFP1, MTFR2, MTHFD1, MTHFD1L, MTHFD2, MUSTN1, MYBL2, MYCT1, MYL11, MYOC, MZB1, NCF1, NEK2, NFE2, NKG7, NOC2L, NOL6, NPY, NR1D1, NR1I3, NR1I4, NR2F6, NRGN, NRROS, NUSAP1, OGN, OIP5, ORC1, P2RY12, PANX3, PARP1, PARVG, PBK, PCLAF, PCOLCE2, PCSK6, PDE9A, PDZK1IP1, PECAM1, PF4, PIGZ, PKLR, PLA2G12A, PLA2G5, PLK1, PLS1, POLD1, POLD2, PPBP, PPP1R13B, PPP1R1B, PRELID2, PRG2, PRG3, PRICKLE1, PROKR1, PRSS50, PRTN3, PTGIS, PTN, PTPN6, PTPN7, PTTG1, PWP2, RAB4A, RAC2, RAD51AP1, RBM38, RCC1, RCC2, REEP6, RFC4, RGS10, RGS18, RHAG, RHD, RIPOR2, RMND1, RPS6KA1, RRM1, RRM2, RRP12, RRS1, S100A4, SAMD9L, SCRG1, SCX, SDSL, SERPINB2, SH3BGRL2, SKA1, SKA3, SLA, SLC14A1, SLC16A1, SLC22A3, SLC22A8, SLC25A21, SLC26A1, SLC26A7, SLC38A5, SLC39A11, SLC4A1, SLC6A4, SLC7A5, SLCO2B1, SLFN14, SLPI, SMIM5, SMPD3, SNCA, SNCG, SNORC, SPAG5, SPC24, SPC25, SQLE, SSC5D, ST3GAL5, STARD10, STMN1, STOM, STXBP2, SUCNR1, SVIP, TAL1, TCF7, TFR2, TFRC, THBS4, TIMMDC1, TIMP1, TMC8, TMEM119, TMEM158, TMEM40, TNFRSF11B, TNMD, TREML1, TRIM10, TRIM58, TRIM59, TRPV4, TSPAN13, TSPAN32, TSPAN33, TSPO2, TUBA4A, TUBA8, TUBB1, UBASH3B, UBE2C, UCMA, UCP2, UHRF1, UNC13D, UNC5A, VAV1, VIPR2, XK, ZDHHC14, ZFPM1, ZNF250
Column: 41467_2023_37783_MOESM18_ESM.xlsx-Figure_4-Unnamed_13

Genes (360): ABCA1, ACKR2, ACKR4, ACSS1, ACTA1, ACTA2, ADAM19, ADAMTS2, ADGRG3, ADIPOQ, AGT, AKAP12, ALAS2, ALDH1A2, ALDH3A1, ALDH3B2, ANGPTL4, ANO1, ANXA8, APLN, APOD, ARHGEF39, ASPN, AURKA, AURKB, BDKRB2, BGLAP, BIN2, BIRC5, BUB1B, C1QTNF2, C1QTNF6, C2, C3, C4B, CASQ2, CCDC3, CCL2, CCL4, CCN5, CCNA2, CCNB1, CCNB2, CCNE1, CCNF, CCNG1, CD24, CD74, CD83, CDC20, CDCA3, CDCA5, CDCA7L, CDCA8, CDK1, CDK18, CDKN3, CDO1, CENPH, CENPM, CEP55, CFD, CFH, CHST2, CKAP2, CLDN12, CLEC11A, COL1A1, COL1A2, COL3A1, COL6A1, COL6A2, COL6A3, COTL1, COXFA4L2, CPXM1, CRISPLD2, CRYAB, CTSE, CTSK, CTSS, CXCL12, CXCL14, CXCL9, CYGB, CYP1A1, CYP1B1, CYP26B1, CYTH4, CYTL1, DCN, DCXR, DDX3Y, DENND2A, DLX5, DPEP1, DUSP26, EDA2R, EDNRA, EFEMP1, ELANE, ENGASE, ENHO, EPDR1, EPHX3, ERMAP, ESM1, F2RL2, FAP, FCGR2B, FCRLB, FERMT3, FGF23, FGFR2, FGL2, FHL2, FLRT3, FLT4, FOXS1, FST, FXYD1, FZD7, G0S2, GALM, GAS1, GATA1, GDF10, GDF15, GDPD2, GFI1B, GP1BB, GP5, GP9, GPER1, GPR20, GPR50, GPX3, GPX8, GSN, GTSE1, GYPA, H1-5, H3C1, HASPIN, HEMGN, HEYL, HIGD1B, HOXA1, HP, HPGD, HSPA1A, HSPA1B, HSPB1, HSPB8, HSPH1, HTR2B, IBSP, IFI44, IFIT3, IFITM1, IGFBP2, IGFBP5, IGFBP6, IL13RA2, IL1RN, IL34, IL6, INTS6L, IRX2, ISLR, ITIH3, ITM2A, KCNE4, KHDRBS3, KIF18B, KIF20A, KIF22, KIF2C, KLF1, KLF12, KLK10, KNG1, KNSTRN, KRT18, LCP2, LEPR, LHFPL6, LHPP, LHX6, LMNB1, LOX, LOXL1, LPAR4, LRRC3B, LTB, LTC4S, MADCAM1, MASP1, MDK, MEST, MFAP2, MGP, MMP13, MPO, MREG, MXD3, MYH11, MYL9, NCAPD2, NCAPH, NDRG2, NEK2, NFATC4, NGF, NNMT, NOG, NOTCH3, NPL, NPNT, NR1I3, NR1I4, NRGN, NRIP2, NTS, NXPE2, OAF, OASL, OBP2A, OLFML2B, OLFML3, P2RX1, PBK, PCDHB15, PDGFRB, PDK4, PECR, PENK, PERP, PEX11A, PF4, PGAM2, PGF, PHGDH, PHLDA3, PI16, PIMREG, PKP2, PLA1A, PLAC8, PLBD1, PLEK, PLK1, PLXDC2, PMAIP1, POU2AF3, PPBP, PRC1, PRDM16, PRG2, PRG4, PRKAR2B, PRR5L, PTGER2, PTH1R, PTK7, PTN, PTX4, RAC3, RACGAP1, RASL11A, RASL12, RBM24, RBPMS2, RCAN2, RFLNA, RGS5, RHAG, RHD, RIPOR3, RNASE1, RNASE10, RRAD, RRM2, RSPO1, S100A4, S100B, S1PR3, SACK1D, SCGB3A1, SDC2, SERP2, SERPINE2, SERPING1, SESN2, SFRP4, SGPP2, SIRPA, SLC14A1, SLC19A2, SLC1A1, SLC2A4, SLC37A2, SLC38A5, SLC39A11, SLC39A8, SLC7A5, SLC7A8, SLCO2A1, SMOC1, SMTNL2, SNX24, SNX8, SPC24, SPC25, SPIN4, SPON2, SPP1, SQLE, SRPX, SRPX2, STAB2, STEAP4, STON2, SULF2, SUSD2, SUSD4, SUSD5, TACC3, TBX2, TESC, THEMIS2, TIMP4, TK1, TMEM100, TMEM119, TMEM178A, TMEM182, TMEM273, TMEM53, TMIGD1, TNC, TNFAIP2, TOX2, TPM2, TPX2, TREML1, TRIP13, TROAP, TUBB1, TWIST1, UBE2C, VASN, VDR, VTN, WFDC1, WIF1, XAF1, ZBP1, ZFPM2, ZKSCAN4
Column: 41467_2023_37783_MOESM18_ESM.xlsx-Figure_5-Unnamed_1

Genes (358): ABLIM3, ACKR1, ACTA2, ADAMTS5, ADH1A, ADIPOQ, ADRA2C, AFDN, AGT, AK5, ALAS2, ALDH1A2, ALDH1L1, ALDH3B2, ALDOB, ANG, ANGPT2, ANGPTL4, ANO1, AOC3, AP1B1, APLN, AQP7, ARHGAP45, ASPN, ATP10A, ATP11C, ATP2A3, B3GALNT1, BIN2, BIRC5, BMP6, C1QTNF9, C5AR1, C5AR2, CASQ2, CAST, CAV1, CAV2, CCDC3, CCDC85A, CCL2, CCL24, CCL4, CCN2, CCN3, CCN5, CD109, CD14, CD151, CD248, CD36, CD48, CD53, CD74, CDH13, CDH4, CDK5RAP1, CDKN3, CELA1, CEP85L, CFD, CHRDL1, CHRNB1, CIMIP2A, CLIC5, CNR2, COL1A1, COL1A2, COL6A3, CORO1A, CORO6, COXFA4L2, CPE, CPXM1, CRYAB, CRYBB3, CRYBG1, CRYGN, CTSC, CTSG, CTSS, CXADR, CXCL10, CXCL14, CYP1A1, CYP26B1, CYP51A1, DACH1, DBP, DCN, DDX3Y, DES, DHCR24, DNASE1L3, EDA2R, EDN1, EDNRB, EGFL8, EGR3, EGR4, ELANE, ENTPD2, EPDR1, EPHX3, EPOP, EPOR, EPS8L1, FABP9, FAM89A, FANCB, FBLN2, FCGR2B, FCHO2, FERMT3, FGF23, FGF9, FGFR3, FILIP1L, FLVCR2, FMO2, FN1, FOXS1, FXYD6, GAL, GAS1, GBP7, GCHFR, GCNT1, GDF15, GFI1B, GJA5, GJB1, GP1BB, GP5, GP9, GPC4, GPER1, GPM6A, GPR143, GPR20, GPX3, GSN, GUCY1A1, HEY1, HEYL, HHIPL1, HIGD1B, HOPX, HP, HPGD, HSPA1A, HSPA1B, HSPB1, HSPH1, HTR2B, HVCN1, IBSP, IFIT1, IGFBP2, IGFBP5, IGFBP6, IL10RA, IL6, INKA2, ITGA2B, ITGB5, ITIH3, JCHAIN, KCNA5, KCNE3, KCNE4, KCNJ8, KCNN4, KIF18B, KIF1A, KIF20A, KIF5B, KLF1, KLK10, KNG1, L1CAM, LALBA, LAPTM5, LCK, LDLR, LGALS2, LGALS3, LMO7, LNX1, LPL, LRRC36, LTB, LTBP4, LY96, MAP6, MARCKSL1, MASP1, MEOX2, MEST, METTL24, MMP13, MMP2, MMRN1, MPL, MPO, MS4A3, MSR1, MUSTN1, MYH11, MYL11, MYL9, N4BP2L1, NAP1L3, NDRG2, NKG7, NOTCH3, NPL, NR1D1, NR1I3, NR1I4, NRIP2, NTF3, NTN4, NTS, OAS2, OCIAD2, OIT3, OLFML2A, OLFML2B, P4HA2, PAPSS2, PBK, PCSK5, PCSK6, PDGFRB, PDLIM4, PENK, PF4, PHGDH, PI16, PLAC8, PLBD1, PLCB4, PLEK, PLEKHB1, PPBP, PPP4R3B, PRG2, PRG4, PRTN3, PRXL2B, PTGER2, PTGER4, PTHLH, PTX3, PYGM, RANBP6, RARRES1, RARRES2, RASGRF2, RASSF10, RASSF9, RBP7, RCAN2, REEP2, REG3G, RGS4, RGS5, RHD, S100A8, S100A9, S1PR3, SCARA3, SCD5, SCGB3A1, SELE, SEMA3A, SERPINE2, SERPINF1, SFRP4, SGK2, SH2B2, SHTN1, SIRPA, SLC10A6, SLC15A2, SLC16A9, SLC1A1, SLC22A14, SLC22A4, SLC27A1, SLC28A2, SLC37A2, SLC39A11, SLC40A1, SLC43A2, SLC45A4, SMC3, SMTNL2, SORT1, SPARCL1, SPHK1, SPON2, SPP1, SQLE, SRARP, SRPX2, ST8SIA6, STAB2, STAG2, STEAP4, STK3, STXBP6, SUSD4, TBX2, TBX3, TCF15, THBS2, THEMIS2, TIMMDC1, TIMP1, TIMP4, TJP1, TLX1, TMEM100, TMEM106A, TMEM117, TMEM132E, TMEM178A, TMEM182, TMEM221, TMEM273, TMEM37, TMEM47, TMEM95, TNC, TNF, TNFRSF21, TNFRSF9, TNFSF9, TPM2, TPPP, TSPAN13, TSPAN2, TSPAN6, TUBA8, TUBB1, TUBB2B, TYROBP, UBD, UBE2C, UBE2QL1, UTY, VCAM1, WIF1, XDH, ZKSCAN4
Column: 41467_2023_37783_MOESM18_ESM.xlsx-Figure_5-Unnamed_13

Paper: PMC10086043
